Paper: PMC59564
Source: Rummagene, which extracts columns of genes from supplementary tables. Genes are given as human symbols even where the study used another organism, and not in the table's order.

Column: RR-2-1-010.nxml--MMP_designation
Caption: much larger metalloproteinase superfamily, which also includes astacin, ADAM, and ADAMTS proteinases, among others [**1**]  Matrix metalloproteinases (MMPs)MMP-1MMP-2MMP-3MMP-7MMP-8MMP-9MMP-10MMP-11MMP-12MMP-13MMP-14MMP-15MMP-16MMP-17MMP-18MMP-19MMP-20MMP-21MMP-22MMP-23MMP-24MMP-25MMP-26
Genes (16): MMP10 MMP12 MMP13 MMP14 MMP15 MMP16 MMP17 MMP2 MMP20 MMP23B MMP24 MMP26 MMP3 MMP7 MMP8 MMP9
